Gene lists read by software from the paper's tables and supplementary files (Rummagene). Names were converted to human gene symbols, whatever the organism studied; row order is not kept.

Genes (5): TGFB1, RABL6, TP53, ATF4, TRIB3
Column: pone.0168036.s008.docx-0-Upstream_regulator
Caption: signals (TGF-ß1) (Fig 7C) (downstream target molecules and signal pathway diagrams are shown in **S2 Table**)  Down-stream target molecules of candidate up-stream regulators exhibiting significant alterations in MSCs under stimulatory conditions relative to non-stimulatory conditions.(DOCX)  Click here for additional data file

Paper: PMC5193420
